Gene lists read by software from the paper's tables and supplementary files (Rummagene). Names were converted to human gene symbols, whatever the organism studied; row order is not kept.

Genes (6): GATA3, TBX21, IL10, IL17A, IL4, IL6
Column: viruses-14-02466.nxml--Genes
Caption: as means (M) ± SEM. The primer sequences for the genes are shown in **Table 1**  Specific primers for fluorescence quantitative PCRIFNγIL-4IL-6IL-10IL-17AT-betGATA3RorγtFoxp3β-actin

Paper: PMC9698303
